Paper: PMC12269156 (part 2 of 2)
Source: Rummagene, which extracts columns of genes from supplementary tables. Genes are given as human symbols even where the study used another organism, and not in the table's order.

Column: 40104_2025_1231_MOESM3_ESM.xlsx-IgG_ident-Gene_name
Genes (2207): A1BG AACS AARS1 AARSD1 AASDHPPT AASS ABCB7 ABCD1 ABCD3 ABCE1 ABCF1 ABCF2 ABCF3 ABHD12 ABHD13 ABHD14B ABHD16A ABHD6 ABI1 ABLIM3 ABR ABRACL ABT1 ACAA2 ACACA ACAD8 ACADSB ACADVL ACAT1 ACBD3 ACBD5 ACIN1 ACLY ACO2 ACOT7 ACOT8 ACOT9 ACOX3 ACP1 ACSF2 ACSL1 ACSL3 ACSL4 ACSS1 ACTB ACTC1 ACTN1 ACTN4 ACTR10 ACTR1A ACTR1B ACTR2 ACTR3 ACVR1B ADAM9 ADAMTS13 ADAR ADCK5 ADD1 ADD3 ADNP ADPGK ADPRS AFAP1 AFG3L2 AFP AGAP2 AGFG2 AGK AGPAT3 AGPS AGT AHCY AHCYL1 AHNAK AHSA1 AHSG AIFM1 AIMP1 AIMP2 AIP AK1 AK2 AK3 AK4 AKR1B1 AKT1 AKT2 ALB ALCAM ALDH16A1 ALDH18A1 ALDH1A3 ALDH1L2 ALDH2 ALDH3A2 ALDH4A1 ALDH6A1 ALDH7A1 ALDH9A1 ALDOA ALG12 ALG3 ALG9 ALYREF AMBP AMPD2 ANKFY1 ANKH ANKLE1 ANO10 ANP32A ANP32E ANTXR1 ANXA1 ANXA11 ANXA2 ANXA3 ANXA4 ANXA5 ANXA6 ANXA7 AP1B1 AP1G1 AP1M1 AP1S2 AP2A1 AP2A2 AP2B1 AP2M1 AP3B1 AP3D1 AP3M1 APEX1 API5 APMAP APOA1 APOA4 APOB APOC3 APOH APOOL APPL1 APPL2 APRT AQR ARAF ARCN1 ARF6 ARFGEF1 ARFIP1 ARG1 ARHGAP1 ARHGDIA ARHGEF2 ARHGEF40 ARHGEF7 ARIH1 ARIH2 ARL1 ARL2 ARL6IP4 ARL8A ARL8B ARMCX1 ARMCX3 ARPC1B ARPC2 ARPC3 ARPC4 ARPC5 ARPC5L ASAH1 ASCC3 ASNS ASPH ASPRV1 ASRGL1 ATAD1 ATAD3A ATIC ATL3 ATP13A1 ATP13A3 ATP1A1 ATP1A2 ATP1B1 ATP2A2 ATP5F1A ATP5F1B ATP5F1C ATP5ME ATP5MK ATP5PB ATP5PD ATP5PO ATP6V0A1 ATP6V0D1 ATP6V1A ATP6V1B2 ATP6V1C1 ATP6V1E1 ATP6V1G1 ATP6V1H ATXN10 ATXN3 AURKAIP1 B2M B3GLCT BABAM1 BABAM2 BAG1 BAG5 BAG6 BAK1 BANF1 BASP1 BAZ1B BCAP31 BCAR1 BCAR3 BCKDHA BCKDHB BCKDK BCL2L13 BCLAF1 BDH1 BLMH BLOC1S1 BLVRA BMS1 BOLA1 BOLA2B BOP1 BPNT1 BPNT2 BRI3BP BRIX1 BROX BTF3 BUB3 BUD31 BYSL BZW1 BZW2 C11orf68 C18orf32 C1QB C1QTNF2 C1QTNF3 C1orf198 C1orf35 C2 C3 C5 CAB39 CACYBP CAD CALD1 CALM2 CALR CALU CAMK2D CAMK2G CAMKK2 CAND1 CANX CAP1 CAPG CAPN1 CAPN2 CAPN5 CAPN7 CAPNS1 CAPRIN1 CAPZA2 CARHSP1 CARM1 CARNMT1 CARS1 CASP6 CASP8 CAT CAVIN1 CBR3 CBS CC2D1A CCAR1 CCAR2 CCDC134 CCDC47 CCDC80 CCL14 CCN1 CCN2 CCPG1 CCT2 CCT3 CCT4 CCT5 CCT6A CCT7 CCT8 CD151 CD200 CD276 CD2AP CD44 CD47 CD59 CD9 CDC37 CDC40 CDC42 CDC42BPB CDIPT CDK1 CDK17 CDK5RAP3 CDK9 CDKN2AIP CDKN2B CDSN CEBPZ CEMIP CENPA CENPE CERS2 CFAP70 CFI CFL1 CFL2 CHCHD3 CHD5 CHMP3 CHMP4B CHST14 CIAPIN1 CIRBP CKAP4 CKAP5 CKB CLIC1 CLIC4 CLINT1 CLPTM1 CLPX CLTA CLTB CLTC CLUH CMPK1 CMPK2 CMTR1 CMTR2 CNBP CNN1 CNN2 CNN3 CNOT1 CNOT10 CNOT12 CNP CNPY2 CNRIP1 COASY COG7 COL12A1 COL1A1 COL1A2 COLGALT1 COMT COPA COPB1 COPB2 COPE COPG1 COPG2 COPS4 COPS5 COPS6 COPS7A COPS8 COPZ1 COPZ2 COTL1 COX5B COX6B1 COX7A1 COX7A2L CP CPD CPM CPNE1 CPNE3 CPQ CPSF7 CPT1A CPT2 CRABP2 CRAT CREG1 CRIP1 CRK CRNKL1 CRP CRTAP CRYZ CRYZL1 CS CSAD CSDE1 CSE1L CSK CSN1S1 CSNK1A1 CSNK1D CSNK1G1 CSNK2A1 CSRP1 CSRP2 CTBP1 CTBP2 CTCF CTH CTNNA1 CTNNB1 CTNND1 CTPS1 CTR9 CTSA CTSB CTSC CTSD CTSH CTSV CTSZ CTTN CUL2 CUL3 CUL4B CUTA CXXC1 CYB5A CYB5R1 CYC1 CYFIP1 CYP11A1 CYP20A1 CYP27A1 CYP51A1 CYRIB DAB2 DAD1 DAP3 DARS1 DBI DBN1 DBNL DBR1 DCAF13 DCAF8 DCAKD DCLK1 DCTN1 DCTN2 DCTN4 DCTN5 DDAH2 DDB1 DDOST DDX1 DDX10 DDX17 DDX18 DDX19B DDX21 DDX23 DDX27 DDX31 DDX39B DDX3X DDX41 DDX42 DDX46 DDX47 DDX5 DDX50 DDX54 DDX56 DDX6 DECR2 DEK DENND10 DENND4B DENND4C DES DFFA DHCR24 DHCR7 DHDH DHFR DHRS1 DHRS11 DHRS7B DHX15 DHX29 DHX36 DHX58 DHX9 DIABLO DIS3 DKC1 DLD DLST DNAJA1 DNAJA2 DNAJA3 DNAJB1 DNAJB11 DNAJB12 DNAJB4 DNAJC10 DNAJC13 DNAJC7 DNM1L DNM2 DNPEP DNTTIP2 DOCK7 DOHH DPAGT1 DPCD DPH6 DPM1 DPM3 DPP3 DPYSL2 DPYSL3 DRG1 DRG2 DSC1 DSG1 DSP DST DSTN DTX3L DUS3L DYM DYNC1H1 DYNC1I2 DYNC1LI1 DYNC1LI2 DYNLT3 DYSF EBNA1BP2 EBP ECHS1 ECM1 ECPAS EDC4 EDIL3 EEF1A1 EEF1B2 EEF1D EEF1E1 EEF1G EEF2 EEFSEC EFHD2 EFL1 EFTUD2 EHD1 EHD2 EHD4 EHHADH EIF1AX EIF2AK2 EIF2B1 EIF2B4 EIF2S1 EIF3A EIF3B EIF3D EIF3E EIF3G EIF3H EIF3I EIF3J EIF3K EIF3L EIF4A1 EIF4A2 EIF4A3 EIF4B EIF4E EIF4G1 EIF4G2 EIF4G3 EIF5 EIF5A2 EIF5B EIF6 ELAVL1 ELMO2 ELMOD2 ELOB ELP1 EMC1 EMC2 EMC3 EMC4 EMC6 EMC8 EMD EMILIN1 EML1 ENAH ENO1 ENOPH1 EPB41L2 EPB41L3 EPDR1 EPHA2 EPHX1 EPHX2 EPM2AIP1 EPRS1 ERAP1 ERAP2 ERC1 ERGIC1 ERGIC3 ERLIN2 ERO1A ERP29 ERP44 ESD ESYT1 ESYT2 ETF1 ETFA ETFB ETHE1 EXOC1 EXOC2 EXOC7 EXOC8 EZR F2 FABP5 FADS2 FAF2 FAM111B FAM114A1 FAM114A2 FAM120A FAM120C FAM168A FAM3C FAM91A1 FARSA FARSB FASN FASTKD4 FBL FBLIM1 FBLL1 FBLN1 FBXO22 FBXO7 FCF1 FDFT1 FDPS FERMT2 FETUB FGG FH FHL2 FHL3 FKBP10 FKBP11 FKBP3 FKBP4 FKBP5 FKBP9 FLII FLNA FLNB FLNC FLOT1 FLOT2 FMR1 FN1 FNBP1L FNDC3B FNTA FOCAD FOXRED1 FSCN1 FUBP1 FUBP3 FUCA1 FUS FUT8 G3BP1 G3BP2 G6PD GADD45GIP1 GALE GALK1 GALM GALNT16 GALNT2 GANAB GAPVD1 GAR1 GARS1 GART GBA1 GBE1 GBF1 GC GCLC GCN1 GDAP2 GDI2 GET1 GET3 GFM1 GFPT1 GFPT2 GGCT GHDC GHITM GIGYF2 GJA1 GLG1 GLIPR2 GLRX3 GLS GLUD1 GM2A GMPPB GMPS GNA11 GNA13 GNAI2 GNAQ GNAS GNB1 GNB2 GNB4 GNG12 GNG2 GNL1 GNL3 GNPDA1 GNS GOLGA7 GOLT1B GOPC GORASP2 GOT1 GOT2 GPD2 GPI GPS1 GPX1 GPX4 GPX7 GPX8 GRB14 GRN GRPEL1 GSDMD GSN GSPT1 GSR GTF2F2 GTF3C2 GTPBP1 GTPBP4 GTPBP6 GUK1 GULP1 H1-0 H1-1 H1-4 H1-5 H2AJ H2BC26 H6PD HACD2 HACD3 HADH HADHA HADHB HAL HARS1 HBA1 HBS1L HCCS HDAC2 HDGF HDLBP HEATR1 HERC4 HERC5 HERC6 HEXA HEXB HGS HGSNAT HHIPL1 HIP1R HK1 HK2 HM13 HMGB2 HMGCS1 HMOX1 HMOX2 HNRNPA0 HNRNPA1L2 HNRNPA2B1 HNRNPA3 HNRNPC HNRNPD HNRNPDL HNRNPH1 HNRNPH3 HNRNPK HNRNPL HNRNPLL HNRNPM HNRNPR HNRNPU HNRNPUL2 HP1BP3 HPRT1 HPX HS1BP3 HSD17B10 HSD17B11 HSD17B12 HSD17B4 HSDL1 HSDL2 HSP90AA1 HSP90AB1 HSP90B1 HSPA1L HSPA4 HSPA5 HSPA6 HSPA8 HSPA9 HSPB1 HSPBP1 HSPD1 HSPE1 HTATSF1 HTRA1 HYOU1 IAH1 IARS1 IARS2 IDH1 IDH2 IDH3A IDH3B IDH3G IFI30 IFI35 IFI44 IFI44L IFIH1 IFIT1 IFIT2 IFIT3 IFIT5 IGF2 IGFALS IGFBP3 IGFBP4 IGFBP5 IGFBP6 IGFBP7 IKBIP IL18 ILF2 ILF3 ILK IMMT IMP3 IMPA1 IMPDH2 INA INPPL1 INTS11 IPO4 IPO5 IPO7 IPO8 IPO9 IQGAP1 ISCU ISOC1 IST1 ITCH ITGA10 ITGA6 ITGAV ITGB1 ITGB3 ITIH2 ITIH3 ITIH4 ITPK1 IVNS1ABP JCHAIN JMJD6 JUP KARS1 KDELR2 KDSR KHDRBS1 KHSRP KIF1B KIF2A KIF5B KIF5C KIRREL1 KLC1 KLC2 KLHDC4 KNG1 KNOP1 KPLCE KPNA6 KPNB1 KRR1 KRT1 KRT10 KRT14 KRT17 KRT18 KRT19 KRT24 KRT28 KRT3 KRT5 KRT7 KRT71 KRT73 KRT75 KRT77 KRT78 KRT8 KRT80 KRTCAP2 KTN1 LACTB LAMC1 LAMP1 LAMTOR1 LAMTOR2 LAMTOR3 LANCL1 LAP3 LARP1 LARP1B LARP7 LARS1 LARS2 LASP1 LBR LCLAT1 LCP1 LDHB LETM1 LETMD1 LGALS1 LGALS3 LGALS3BP LIG3 LIMA1 LIMS1 LIN7C LMAN1 LMAN2 LMBR1 LMCD1 LMNA LMNB1 LMNB2 LMO7 LMOD1 LNPEP LONP1 LPCAT1 LPP LRCH3 LRP1 LRPAP1 LRPPRC LRRC32 LRRC40 LRRC59 LRRC69 LSG1 LSM14A LSM3 LSS LTN1 LUM LXN LYPLA1 LYPLA2 LZTFL1 M6PR MACROD1 MACROH2A1 MAGED2 MAN2A1 MAN2B1 MANBAL MANF MAOA MAOB MAP1A MAP1B MAP1S MAP2 MAP3K20 MAP3K3 MAP4 MAP4K4 MAP4K5 MAP7D1 MAPK14 MAPK3 MAPK8IP3 MAPRE1 MARCHF10 MARCKSL1 MARK3 MARS1 MAT1A MAT2B MATR3 MBD1 MBD2 MBNL2 MCCC2 MCM2 MCM3 MCM4 MCM6 MCM7 MCTS1 MCUB MDH1 MDH2 ME1 MED23 MEMO1 METAP1 MFGE8 MFN2 MGAT1 MICAL1 MICAL2 MICU2 MIF MIPEP MMAA MMP2 MMP9 MMS19 MOB1B MOV10 MPDU1 MPP1 MPRIP MPST MRI1 MRPL1 MRPL11 MRPL12 MRPL13 MRPL15 MRPL16 MRPL17 MRPL18 MRPL2 MRPL20 MRPL21 MRPL22 MRPL23 MRPL24 MRPL27 MRPL28 MRPL3 MRPL30 MRPL35 MRPL37 MRPL38 MRPL4 MRPL41 MRPL42 MRPL43 MRPL44 MRPL45 MRPL47 MRPL48 MRPL49 MRPL51 MRPL53 MRPL58 MRPL9 MRPS10 MRPS11 MRPS12 MRPS14 MRPS15 MRPS18B MRPS22 MRPS27 MRPS28 MRPS30 MRPS34 MRPS5 MRPS7 MRPS9 MRTO4 MSI2 MSN MSRB3 MSTO1 MT-ATP6 MT-ATP8 MT-CO1 MT-CO2 MT-CYB MTA1 MTA2 MTAP MTCH1 MTCH2 MTDH MTFP1 MTHFD1 MTHFD1L MTHFD2 MTMR10 MTMR2 MTPAP MTX1 MTX2 MVD MVK MVP MX1 MX2 MXRA7 MYADM MYBBP1A MYD88 MYDGF MYEF2 MYH10 MYH9 MYL10 MYL12B MYL6B MYL9 MYO18A MYO1B MYO1C MYO1D MYO1E MYO3B MYO5B MYO9B MYOF NAA10 NAA15 NAA35 NAA40 NAA50 NAGA NAMPT NANS NAP1L4 NAPA NARS1 NAT10 NBAS NCAM1 NCBP1 NCBP2 NCBP2AS2 NCDN NCEH1 NCK2 NCKAP1 NCLN NCOA5 NDC1 NDRG1 NDRG3 NDUFA10 NDUFA12 NDUFA13 NDUFA2 NDUFA5 NDUFA6 NDUFA7 NDUFA8 NDUFA9 NDUFB10 NDUFB11 NDUFB3 NDUFB4 NDUFB5 NDUFB6 NDUFB8 NDUFB9 NDUFC2 NDUFS1 NDUFS2 NDUFS3 NDUFS4 NDUFS7 NDUFS8 NDUFV1 NDUFV2 NECAP2 NEDD4 NEDD4L NEDD8 NEK3 NEK7 NEK9 NELFB NES NEXN NF1 NFIC NFKB2 NFS1 NHERF1 NHP2 NIBAN1 NIBAN2 NIFK NIP7 NIPSNAP1 NIPSNAP2 NKAP NKAPD1 NKIRAS2 NLN NLRX1 NME1 NME2 NMI NMRAL1 NMT1 NNT NOL6 NOLC1 NOM1 NONO NOP10 NOP14 NOP2 NOP56 NOP58 NOSIP NPEPPS NPLOC4 NPM1 NPNT NR3C1 NRAS NRBP1 NSDHL NSF NSUN2 NSUN4 NT5DC2 NT5E NTAQ1 NTMT1 NUAK1 NUB1 NUCB1 NUCB2 NUDC NUDCD2 NUDT16 NUFIP2 NUMB NUMBL NUP155 NUP205 NUP35 NUP62 NUP88 NUP93 OAS1 OAT OCRL OGA OGDH OGFR OGFRL1 OGT OLA1 OPA1 ORMDL1 OSBP OSGEP OTUB1 OXCT1 P3H1 P3H2 P3H3 P3H4 P4HA1 P4HA2 P4HB PA2G4 PABPC1 PABPC4 PABPN1 PACS1 PACSIN2 PAEP PAFAH1B1 PAFAH1B3 PAIP1 PAK2 PALLD PAPSS1 PAPSS2 PARD3 PARK7 PARN PARP1 PARP12 PARP14 PARS2 PARVA PATL1 PBXIP1 PC PCBD2 PCBP1 PCBP2 PCCA PCID2 PCK2 PCMT1 PCYOX1 PCYT1A PDAP1 PDCD10 PDCD11 PDCD5 PDCD6 PDCD6IP PDCL3 PDE12 PDHA1 PDHB PDHX PDIA4 PDIA5 PDIA6 PDLIM1 PDLIM3 PDLIM4 PDLIM5 PDLIM7 PDPK1 PDS5B PDXDC1 PDXK PEA15 PEF1 PELO PES1 PEX10 PEX13 PFDN1 PFDN2 PFDN6 PFKFB4 PFKL PFKP PGAM1 PGAM5 PGD PGK1 PGLS PGM1 PGM2 PGM2L1 PGM3 PGP PGRMC2 PHB1 PHB2 PHGDH PI4K2A PICALM PIGT PIGU PIP4K2A PIP4K2C PITPNB PKM PKN2 PKP1 PLAA PLBD2 PLD3 PLEC PLEKHA2 PLG PLGRKT PLIN4 PLOD1 PLOD2 PLOD3 PLS3 PML PMM2 PMPCA PMPCB PNN PNPLA8 PNPT1 POFUT1 POGLUT1 POGLUT2 POLR2A POLR2H POLR2L PON2 POP1 PPA1 PPAN PPFIBP1 PPIB PPID PPIG PPIL2 PPM1A PPME1 PPP1CA PPP1CB PPP1CC PPP1R12A PPP1R21 PPP1R7 PPP2CB PPP2R1A PPP2R2A PPP2R5D PPP3CA PPP5C PRAF2 PRDM15 PRDX1 PRDX2 PRDX3 PRDX4 PRDX5 PRDX6 PRKAA1 PRKACA PRKAG2 PRKAR1A PRKAR2A PRKAR2B PRKCD PRKCI PRKCSH PRKRA PRMT1 PRMT5 PRNP PRP4K PRPF19 PRPF3 PRPF40A PRPF6 PRPF8 PRPSAP2 PSAT1 PSMA1 PSMA3 PSMA4 PSMA5 PSMA6 PSMA7 PSMB2 PSMB4 PSMB6 PSMB7 PSMC1 PSMC2 PSMC3 PSMC4 PSMC5 PSMC6 PSMD1 PSMD10 PSMD11 PSMD12 PSMD13 PSMD2 PSMD3 PSMD4 PSMD5 PSMD6 PSMD7 PSMD8 PSME1 PSME2 PSME3 PSMG2 PSMG4 PSPC1 PSPH PTBP1 PTBP3 PTCD3 PTDSS1 PTER PTGFRN PTGR2 PTK2 PTK7 PTPA PTPN1 PTPN11 PTPN12 PTPN2 PTRH2 PUM1 PUM3 PURA PURB PUS1 PXN PYCR3 PYGB PYGL QARS1 QKI QPCTL QTRT2 RAB10 RAB11A RAB11B RAB12 RAB13 RAB14 RAB18 RAB1A RAB21 RAB23 RAB2B RAB31 RAB32 RAB34 RAB3D RAB4B RAB5A RAB5B RAB5C RAB6A RAB6B RAB7A RAB8A RAB8B RAB9A RABGGTB RABL6 RAC3 RACK1 RAD23B RAD50 RAF1 RAI14 RALY RANBP1 RANBP2 RAP1A RARS1 RARS2 RBBP4 RBBP6 RBM12B RBM14 RBM15 RBM22 RBM26 RBM3 RBM34 RBM4B RBM8A RBP1 RBPMS RCC1 RCL1 RCN1 RCN3 RDX REEP3 REEP5 RELA REPIN1 RHEB RHOA RHOQ RIC8A RIDA RIGI RIN1 RIPK1 RMDN1 RNF121 RNF213 RNH1 RO60 ROCK2 RPF2 RPIA RPL10L RPL12 RPL13 RPL14 RPL15 RPL18 RPL18A RPL22 RPL24 RPL26 RPL27 RPL27A RPL28 RPL3 RPL30 RPL31 RPL36 RPL36AL RPL38 RPL4 RPL6 RPL7 RPL7A RPL7L1 RPL8 RPLP0 RPN1 RPN2 RPP30 RPS11 RPS13 RPS14 RPS15 RPS15A RPS16 RPS17 RPS20 RPS21 RPS27A RPS27L RPS28 RPS3 RPS3A RPS4X RPS5 RPS6 RPS6KA3 RPS7 RPS8 RPS9 RRAD RRAGA RRAGC RRAS2 RRBP1 RRM1 RRP12 RRP7A RRS1 RSAD2 RSBN1 RSBN1L RSL1D1 RSU1 RTCA RTCB RTN3 RTN4 RTRAF RUFY1 RUSF1 RUVBL1 RUVBL2 S100A10 S100A11 S100A13 SACM1L SAE1 SAFB SAMD9 SAMHD1 SAMM50 SAR1A SAR1B SARS1 SBDS SCAMP3 SCD SCD5 SCFD1 SCFD2 SCP2 SCPEP1 SCRN3 SCYL1 SCYL2 SDF2 SDHA SDHB SEC13 SEC16A SEC22B SEC23A SEC23B SEC23IP SEC24A SEC24B SEC24C SEC24D SEC31A SEC61A1 SEC62 SELENBP1 SELENOM SEPTIN11 SEPTIN2 SEPTIN7 SEPTIN9 SERBP1 SERPINA1 SERPINA10 SERPINB12 SERPINC1 SERPIND1 SERPINF1 SERPINF2 SERPING1 SERPINH1 SET SF1 SF3A1 SF3A2 SF3A3 SF3B1 SF3B2 SF3B3 SFPQ SFXN1 SFXN3 SGTA SH3BGRL SH3BGRL3 SH3GL1 SH3GLB1 SH3GLB2 SH3PXD2B SHC1 SIK3 SIRT2 SIRT3 SKIC2 SKIC3 SLC12A9 SLC16A1 SLC1A5 SLC25A1 SLC25A10 SLC25A11 SLC25A13 SLC25A17 SLC25A20 SLC25A22 SLC25A24 SLC25A3 SLC25A4 SLC25A5 SLC29A1 SLC2A1 SLC30A1 SLC30A7 SLC33A1 SLC35B1 SLC35B2 SLC38A1 SLC38A7 SLC3A2 SLC44A1 SLIRP SLK SLMAP SMAD2 SMARCA4 SMARCA5 SMIM7 SMPD4 SMS SMTN SMURF2 SNAPIN SND1 SNRNP200 SNRPA SNRPA1 SNRPB2 SNRPD1 SNRPD2 SNRPD3 SNRPN SNX1 SNX12 SNX18 SNX2 SNX3 SNX5 SNX6 SNX9 SOAT1 SON SORBS2 SP1 SPARC SPCS2 SPECC1L SPRYD7 SPTAN1 SPTBN1 SPTLC1 SPTLC2 SQOR SREK1IP1 SRGAP1 SRI SRM SRP14 SRP54 SRP68 SRP72 SRP9 SRPK1 SRPRA SRPRB SRRM1 SRRM2 SRRT SRSF1 SRSF3 SRSF5 SRSF7 SRSF9 SRXN1 SSB SSBP1 SSR1 SSR4 SSRP1 SSU72 ST13 STARD3NL STAT1 STAT2 STAU1 STIP1 STK10 STK38L STMN1 STOML2 STRA6 STRAP STRIP1 STT3A STT3B STUB1 STX18 STX7 SUB1 SUCLA2 SUCLG1 SUCLG2 SUGP2 SUN2 SUPT16H SURF1 SURF4 SURF6 SWAP70 SYNC SYNCRIP SYNGR1 SYNM SYNPO SYPL1 TAF2 TAGLN TAGLN2 TALDO1 TANC1 TAOK2 TAP1 TAP2 TAPBP TARDBP TARS1 TBC1D10B TBC1D32 TBC1D9B TBCA TBCB TBCD TBCE TBK1 TBL2 TBL3 TCOF1 TCP1 TDRD10 TDRD7 TECR TEX10 TF TFRC TGFB1I1 TGFBI TGM2 THBS1 THEM6 THG1L THRAP3 TIAL1 TIGD4 TIMM13 TIMM21 TIMM44 TIMM50 TIMM8A TKT TLN1 TM9SF1 TM9SF3 TM9SF4 TMCO1 TMED10 TMED2 TMED3 TMED4 TMED5 TMED7 TMED9 TMEM106B TMEM109 TMEM11 TMEM120A TMEM126A TMEM147 TMEM160 TMEM165 TMEM181 TMEM205 TMEM214 TMEM223 TMEM263 TMEM38A TMEM43 TMEM47 TMTC3 TNIK TNPO1 TNPO3 TNS1 TOMM40 TOMM70 TOP1 TOP2B TOR1A TOR1AIP2 TP53BP1 TPD52 TPD52L2 TPI1 TPM1 TPM2 TPM3 TPM4 TPP2 TPR TPST2 TRABD TRAFD1 TRANK1 TRAP1 TRAPPC1 TRAPPC3 TRAPPC5 TREX1 TRIM21 TRIM25 TRIM28 TRIM3 TRIM47 TRIM56 TRIP12 TRIP13 TRIP6 TRIR TRMT1 TRMT10C TSC1 TSFM TSG101 TSLIG3B TSPAN6 TSPO TTC39B TTLL12 TUBA1C TUBB TUBB2A TUBB2B TUBB3 TUBB4B TUBB6 TUBG2 TUBGCP2 TUBGCP3 TUFM TUSC3 TWF1 TXLNA TXN TXNDC5 TXNDC9 TXNL1 TXNRD1 U2AF1 U2AF2 UAP1L1 UBA1 UBA2 UBA3 UBA6 UBA7 UBAP2L UBE2D2 UBE2G2 UBE2I UBE2L3 UBE2L6 UBE2M UBE2V2 UBE2Z UBE3A UBE4B UBFD1 UBR4 UBTF UBXN1 UBXN4 UCHL1 UCHL3 UCHL5 UCKL1 UFC1 UFL1 UGDH UGGT1 UGGT2 UMPS UNC45A UPF1 UQCC1 UQCRC1 UQCRC2 UQCRFS1 UQCRQ USE1 USO1 USP14 USP18 USP39 USP4 USP5 USP8 USP9X UTP15 UTRN VAMP3 VAMP7 VAPA VARS1 VASP VAT1 VCL VCP VCPIP1 VDAC1 VDAC2 VIM VKORC1 VMA21 VMP1 VNN1 VPS13C VPS18 VPS25 VPS26A VPS26B VPS26C VPS28 VPS35 VPS37B VPS39 VPS45 VPS51 VRK1 VTA1 VWA5A VWA8 WARS1 WASF2 WASHC1 WASHC5 WBP2 WDFY1 WDR1 WDR11 WDR18 WDR43 WDR74 WFS1 WLS XIAP XPC XPNPEP1 XPO1 XPO6 XPO7 XPOT XRN2 YARS1 YBX3 YES1 YIF1B YIPF3 YKT6 YLPM1 YME1L1 YTHDC1 YTHDF2 YWHAB YWHAE YWHAG YWHAH YWHAQ YWHAZ YY1 ZBTB12 ZBTB38 ZC3H4 ZC3H7A ZC3HAV1 ZC3HAV1L ZCCHC17 ZFP36L1 ZFR ZNF207 ZNF326 ZNF512 ZNF579 ZNF771 ZNFX1 ZPR1 ZW10 ZYX

Column: 40104_2025_1231_MOESM4_ESM.xlsx-ident_list-Gene_name
Genes (107): ACTA2 ADO AGO2 AGPAT1 AHCYL2 AKT1 ALAD AP2S1 ARF5 ARHGAP17 ARPC5 ATP2B4 C1QA C1QC C1R C1S CALML5 CAMK2D CARS1 CDC5L CDK6 CPSF3 CPT2 CSNK2A2 DAPK3 DCXR DERA ENPEP EXOSC10 F5 F8 FGB FN1 GFAP GNAI1 GNE GPHN GYS1 HDAC1 HEPH HIBCH HSPA8 KIDINS220 KRT15 KRT23 KRT25 LNPEP LPCAT3 LSM4 MAP2K3 MAP2K4 MAP3K2 MAPK1 MAPK8 MRPL19 MRPS18C MRPS21 NDUFAF7 NEDD4L NUP160 OAS1 P4HA1 PCYT1B PGS1 PI4KA PIGK PKM PLIN4 PPA2 PRKCA PSMA2 PSMB3 PSMF1 RAB8B RALA RBX1 RDH11 RNGTT RPA1 RPA2 RPA3 RPL32 RPL5 RPLP2 RPS3A SEC61B SHMT2 SMAD1 SORBS1 SRGAP2 SRSF10 STX5 TAOK1 THOP1 TMEM33 TNIK TPM2 TRPC4 TUBA4A UBE2D1 UBE2E3 UBE3C USP7 UTP18 VDAC3 VPS4B WIPI2
